Paper: PMC3325426
Gene lists read by software from the paper's tables and supplementary files (Rummagene). Names were converted to human gene symbols, whatever the organism studied; row order is not kept.

Column: onc2011354a.nxml--Target
Caption: **Table 1**  Hypermethylated miRNAs in human cancer and their functional consequencesFoxP1METHDAC4FGF familyClaudin familyE-cadherinCD44Notch1c-MycBcl2SIRT1CDK6BCL6SOX4E2F6LSD-1OCT/SOX2/KLF4TGIF2Notch4K-RasPODXLIKKβZEB1/ZEB2ABL1SOX4/TNCPDGFRARASA1IGF-II
Genes (16): ABL1, BCL6, CD44, CDK6, E2F6, HDAC4, IGF2, KRAS, MET, MYC, PDGFRA, PODXL, RASA1, SIRT1, SOX4, TGIF2
